Gene lists read by software from the paper's tables and supplementary files (Rummagene). Names were converted to human gene symbols, whatever the organism studied; row order is not kept.

Genes (14): APC ATM BARD1 BRCA1 BRCA2 BRIP1 CDH1 CHEK2 MSH2 MSH6 MUTYH NBN PALB2 PMS2
Column: 13053_2017_83_MOESM1_ESM.xlsx-Sheet1-Gene

Paper: PMC5753512
